Paper: PMC11919772 (part 2 of 2)
Source: Rummagene, which extracts columns of genes from supplementary tables. Genes are given as human symbols even where the study used another organism, and not in the table's order.

Column: 41380_2024_2749_MOESM2_ESM.xlsx-Table_S25-Unnamed_10
Genes (436): ABCB4, ABCC3, ABHD14B, ACSF2, ACSS1, ACTBL2, ACTG1, ACTRT2, ACVR1, ADAM19, ADARB2, ADGRB1, ADORA2A, AEBP2, AGAP3, AGRN, AHCYL2, AIRE, AKAP12, AKR1B15, ALS2CL, AMOTL2, AMPD2, ANKRD40CL, AOC1, APLP2, ARID5B, ARL4C, ASB2, ASCL2, ATP4B, ATP6V0D2, B3GALT4, BABAM1, BARX2, BCAN, BCAR1, BCAT1, BCL11B, BCL2L2-PABPN1, BCL7A, BCL9, BLCAP, BNIP5, BRD1, BSND, BST2, BTBD17, BTBD19, BTG3, C10orf95, C14orf93, C19orf38, C6orf47, CACNG8, CACYBP, CAPN2, CARD11, CASKIN2, CASP6, CATSPERT, CBX5, CCDC116, CCDC152, CCDC88B, CCHCR1, CCL22, CCL5, CD247, CD6, CD68, CD86, CDK2AP1, CENPS-CORT, CFAP91, CHCHD5, CHLSN, CHST1, CILP2, CIMAP1C, CIMIP2C, CIROZ, CLDN14, CLEC10A, CLEC12A, CLIC6, CLN6, CMIP, CNDP2, COASY, COMMD3-BMI1, CPA4, CPNE2, CREB3L3, CREB5, CRIP2, CRTAC1, CSRP1, CUTA, CYB561D2, CYP7B1, DAB2IP, DAOA, DAXX, DCPS, DDC, DDHD1, DDR1, DGCR8, DGKZ, DIP2C, DKK4, DLG4, DLGAP4, DMP1, DNAJB6, DOK3, DUSP5, DUSP6, EBF3, EFNA3, EHMT2, EID3, EIF3A, ELF3, EML1, ERCC1, ERN2, ESRP2, F2R, FAAP24, FAM174C, FAM229A, FAM50B, FBLIM1, FBXO2, FBXO27, FEZ1, FGF18, FGF20, FILIP1, FKBP5, FMOD, FOSL1, FOXI2, FOXK1, FOXN3, FOXS1, FUOM, FYN, G6PC1, GABBR1, GAS7, GCFC2, GCKR, GFI1, GGA3, GIPR, GNG7, GNPNAT1, GNPTAB, GPD2, GPLD1, GPR35, GPR61, GRM2, GTF2H4, HAND2, HELZ, HES5, HEXIM1, HGD, HK3, HLA-DMA, HMGA1, HMGCL, HNRNPH1, HNRNPUL1, HOXB3, HOXB6, HPS4, HSD17B8, HTR2A, HTR3D, IER3, IFFO2, IL18BP, IL1A, IL21R, IL23A, IL27, IL9, INPP5A, IRF6, IRF8, ISG15, ISG20L2, ISLR2, ITGA2B, ITIH1, JAG2, JAM3, KALRN, KCNK5, KCNN4, KCNQ1, KIAA2012, KIF5C, KRT8, KRT80, KRTAP5-9, KSR1, L3MBTL1, LDLRAD4, LEP, LGI1, LGI2, LMO2, LMTK1, LPCAT1, LPIN1, LRP5, LRRC14B, LRRC32, LRRC3B, LRRFIP1, LSP1, LTA, LTB, LTB4R, LYPD8, MAFG, MAP1LC3B2, MAST3, MBD6, MBNL2, MCTP2, MDC1, MDFIC, MEDAG, MEPCE, MKS1, MLLT10, MLLT11, MLNR, MN1, MOB2, MON1A, MPZL2, MRPS23, MS4A3, MSLN, MTDH, MYEOV, N4BP1, NCOA4, NCOR1, NCOR2, NEIL2, NES, NEURL1, NEUROD2, NFIX, NGFR, NHLH1, NMNAT2, NOLC1, NOTCH4, NRXN2, NTM, NTN1, OCSTAMP, OGG1, OR10C1, OSBPL5, OXLD1, P2RX1, PADI3, PCDHB16, PDE6A, PHOSPHO2-KLHL23, PHYHIP, PLAGL1, PLCZ1, PLEKHM3, PMF1-BGLAP, POMC, PON2, PRF1, PRKCZ, PRRT1, PSMB8, PTK6, PTPN6, PTPRE, PTPRN2, PWP1, PWWP2B, QTGAL, RAB11FIP4, RAB26, RALGPS2, RAPGEF3, RASA3, RASGRF1, RBP3, RCAN1, RCOR2, RELL1, RGMA, RGS12, RHOBTB2, RNF135, RNF217, RNF39, RP1L1, RPH3AL, RPL13, RPL13A, RPL3, RPL37, RPS18, RPS6KA1, RTN3, RXFP3, S100A6, S100A8, S100P, SAXO3, SBNO2, SCAP, SEMA4B, SEMA7A, SERP2, SERPINB9, SERPINF1, SFN, SFXN1, SGK1, SH3BP2, SH3TC1, SIAH2, SIRAL2, SKI, SLAMF8, SLC11A1, SLC12A7, SLC16A3, SLC16A5, SLC1A5, SLC22A8, SLC25A20, SLC25A37, SLC25A42, SLC29A2, SLC44A4, SLC9A8, SLPI, SMIM14, SMOC2, SMPD3, SMTNL2, SMURF1, SNAPC5, SORD, SP140, SP6, SPEG, SSBP3, STAT4, SWAP70, SYNGAP1, SYNPO, SYNPO2L, TACC3, TANGO2, TAP2, TBX10, TBX21, TDRD10, TEKTL1, TEX35, TGIF1, TIAM2, TIFAB, TLCD1, TLR5, TMCO6, TMEM176B, TMEM184A, TMEM216, TMEM242, TMEM52, TMEM91, TNF, TNFRSF4, TNXB, TP53I11, TP73, TPO, TPRG1, TRAF1, TRAF3IP2, TRIM59, TRIM69, TSPAN32, TTBK1, TXLNA, UBD, UBE2E2, UNCX, UNKL, UPP1, VCAM1, VSTM4, WBP1L, WFDC2, WHRN, WIPF3, WNK4, ZBTB22, ZC2HC1C, ZC3H12D, ZC3H7A, ZCCHC14, ZFP90, ZMYND15, ZNF235, ZNF251, ZNF296, ZNF516, ZNF595, ZNF764, ZNF862, ZNFX1, ZSCAN20

Column: 41380_2024_2749_MOESM2_ESM.xlsx-Table_S30-Unnamed_5
Genes (2285): AADAC, AASS, ABCA4, ABCA9, ABCB10, ABCC2, ABCC3, ABCC6, ABCC8, ABHD18, ABI3BP, ABLIM3, ABRACL, ABTB2, ABTB3, ACADS, ACAT1, ACCSL, ACO1, ACOX2, ACR, ACSL1, ACSS1, ACTRT2, ADAM19, ADAM32, ADAMTS16, ADAMTS17, ADAMTS2, ADAMTS6, ADAMTS8, ADAMTS9, ADAMTSL1, ADARB2, ADCY3, ADCY5, ADCY9, ADCYAP1R1, ADGB, ADGRA1, ADGRA2, ADGRA3, ADGRB1, ADGRB3, ADGRD1, ADGRG5, ADGRL3, ADIPOR2, ADORA2B, ADORA3, ADRA1B, AFF1, AFF3, AGAP3, AGPAT5, AGRN, AGXT2, AHRR, AIM2, AKAP6, AKR1D1, ALDH1L1, ALDH2, ALDH3A1, ALG14, ALK, ALKBH5, ALLC, ALPI, ALPK3, ALPP, AMOTL1, AMOTL2, ANGPT1, ANGPT4, ANK1, ANK2, ANKFN1, ANKFY1, ANKLE1, ANKRD10, ANKRD11, ANKRD13A, ANKRD22, ANKRD28, ANKRD33B, ANKRD40CL, ANKRD44, ANKRD6, ANKS1A, ANO10, ANO2, ANP32A, ANP32B, ANTXR1, ANXA1, AOPEP, AP2A2, APBA1, APBB1IP, APCDD1L, APCS, APOA4, APOC3, APPL2, AQP1, ARAP1, ARF4, ARFGEF3, ARHGAP12, ARHGAP15, ARHGAP21, ARHGAP22, ARHGAP27, ARHGAP44, ARHGEF10, ARHGEF10L, ARHGEF12, ARHGEF16, ARHGEF19, ARHGEF26, ARHGEF28, ARHGEF3, ARID3A, ARID5B, ARIH2, ARK2C, ARL14, ARL2, ARL3, ARL8B, ARMC2, ARMH1, ARMH4, ARNT2, ARSI, ARVCF, ASB2, ASH1L, ASIC2, ASPG, ASPSCR1, ATF7IP, ATG5, ATL1, ATOH8, ATP10A, ATP10B, ATP10D, ATP13A1, ATP1A2, ATP1A4, ATP6V0E1, ATP6V1B1, ATP9B, ATXN7L1, AUNIP, AZU1, B3GALT4, B4GALT1, B4GALT2, BAHCC1, BAHD1, BAMBI, BANF2, BARX2, BASP1, BATF, BAZ2B, BBOX1, BCAM, BCAT1, BCL10, BCL9L, BCO1, BDH1, BDKRB1, BEAN1, BFSP2, BGLAP, BICDL1, BICDL2, BIN2, BIN3, BLK, BLTP3A, BMERB1, BMPER, BNC2, BNIP5, BOC, BPIFB3, BPIFB4, BRAT1, BSND, BST2, BTBD17, BTBD18, BTBD19, BTG2, BTG4, C10orf90, C11orf16, C11orf91, C12orf71, C12orf75, C14orf132, C14orf180, C18orf32, C19orf38, C1QBP, C1QTNF2, C1QTNF4, C1QTNF7, C1QTNF9B, C1orf105, C1orf21, C2orf66, C2orf72, C5orf46, C5orf47, C6, C6orf47, C8B, CA6, CA7, CABCOCO1, CABP1, CABP4, CACHD1, CACNA1B, CACNA2D1, CACNA2D3, CACNA2D4, CACNG1, CACNG3, CACNG4, CALCRL, CALML3, CALML5, CALML6, CAMK1G, CAMP, CAMSAP1, CAMTA1, CAPN11, CAPN13, CAPN2, CAPN8, CAPZB, CARD11, CARD18, CARMIL1, CARMIL2, CASKIN1, CASQ2, CAVIN1, CAVIN2, CBL, CBLN4, CBS, CBX6, CBY2, CBY3, CCDC106, CCDC12, CCDC13, CCDC149, CCDC150, CCDC174, CCDC175, CCDC40, CCDC57, CCDC71, CCDC85B, CCDC85C, CCDC88B, CCDC88C, CCDC92, CCDC9B, CCL1, CCL11, CCL18, CCL2, CCL22, CCL5, CCL8, CCM2L, CCN1, CCND1, CCNJL, CCR2, CCR6, CD1C, CD1D, CD207, CD248, CD300A, CD300LB, CD302, CD6, CD70, CD84, CD86, CDADC1, CDC42BPB, CDC42BPG, CDH11, CDH13, CDH16, CDH20, CDH23, CDH4, CDHR1, CDHR2, CDIP1, CDK14, CDK15, CDK2AP1, CDKL1, CDO1, CDT1, CDX1, CDYL, CEACAM4, CEACAM6, CEMIP, CENPE, CEP350, CEP41, CERS6, CES4A, CFAP20DC, CFAP43, CFAP45, CFAP46, CFTR, CGNL1, CHD5, CHD7, CHD9, CHERP, CHID1, CHIT1, CHN2, CHRM3, CHRM4, CHRNA7, CHRNA9, CHST1, CHST11, CHST13, CHST3, CHSY1, CHSY3, CIB4, CIDEC, CIMAP1D, CIROZ, CKB, CLASP2, CLCA1, CLCN1, CLCN6, CLDN16, CLDN17, CLDN25, CLDN4, CLDND2, CLEC11A, CLEC14A, CLEC16A, CLEC2A, CLEC3B, CLNK, CLPB, CLRN2, CLSTN2, CMIP, CMTM8, CNGB1, CNGB3, CNIH3, CNKSR3, CNN3, CNOT12, CNR2, CNTD1, CNTN6, CNTNAP2, CNTNAP5, COBL, COL16A1, COL18A1, COL1A1, COL21A1, COL22A1, COL23A1, COL27A1, COL4A1, COL4A2, COL5A1, COL9A2, COLEC10, COLGALT1, COMMD10, CORO1C, CORO2B, CORO6, COTL1, COX4I2, CPA1, CPA3, CPEB3, CPED1, CPLX2, CPM, CPNE2, CPNE5, CPNE6, CPNE9, CPQ, CPSF1, CPSF4L, CPT2, CRACD, CRACDL, CRADD, CRAMP1, CRB2, CREB3L1, CREB3L2, CREG1, CREG2, CRIM1, CRIP3, CRISPLD2, CRMP1, CROCC, CRTAC1, CRYAA, CRYBB1, CRYBB2, CRYBG3, CRYGA, CRYGB, CRYL1, CSF1R, CSF2, CSMD2, CSNK1A1L, CSNK1G1, CSNK2B, CST1, CST9L, CTBS, CTDSP2, CTRB2, CTSG, CTTNBP2, CUEDC2, CUL3, CUX2, CXCL5, CXCR1, CXXC5, CYP1A2, CYP26B1, CYP27C1, CYP2C9, CYP2F1, CYP2R1, CYP2S1, CYP2W1, CYP4F3, CYRIB, CYTH3, CZIB, D2HGDH, DAAM1, DAAM2, DAB1, DAB2IP, DAGLA, DAP, DAPL1, DBX1, DCAF16, DCANP1, DCBLD1, DCBLD2, DCD, DCHS1, DCHS2, DCLK1, DCLK3, DCPS, DCSTAMP, DCTPP1, DCUN1D2, DDAH1, DDAH2, DDC, DDX21, DEFB124, DEFB129, DEFB136, DENND1A, DENND2B, DES, DEUP1, DGAT1, DGKB, DGKI, DHRS13, DHRS3, DHRS4, DHX33, DIP2C, DIS3L2, DKK4, DLC1, DLG2, DLGAP2, DLK1, DLL1, DMRTC2, DMTN, DNAH17, DNAH2, DNAH7, DNAH9, DNAI1, DNAJA2, DNAJB14, DNAJB6, DNAJC5, DNAJC5G, DNAJC6, DNASE1L3, DNER, DOCK1, DOCK2, DOCK3, DOCK4, DOCK5, DOK2, DOK5, DOT1L, DPF2, DPF3, DPH7, DPM2, DPP6, DPP7, DPT, DPYS, DRC11, DRICH1, DSCAML1, DST, DUSP16, DUSP29, DUSP5, DYDC2, DYNAP, DYRK4, E4F1, EBF1, EBF3, EBF4, EBI3, ECHDC3, ECRG4, EDDM3A, EDN2, EEF1A1, EEF1A2, EEF1G, EEFSEC, EEIG1, EEIG2, EEPD1, EFCAB14, EFNA5, EFNB2, EFR3A, EFR3B, EGFR, EGR3, EHBP1L1, EHD1, EHD2, EHD4, EIF3A, EIF4A2, EIPR1, ELFN1, ELMO1, ELOVL1, ELOVL2, EML2, EML6, EMP2, EMX1, ENOX1, ENTHD1, ENTPD5, ENTREP2, EOGT, EPAS1, EPHA2, EPHA4, EPHA6, EPHB1, EPHB3, EPN3, EPO, EPOR, EPPK1, EPS8, EPS8L2, ERC2, ERGIC1, ERI3, ERICH1, ERICH6B, ERN1, ESPN, ESRP2, ESRRB, ESYT3, ETS2, ETV3L, ETV6, EVC, EXD2, EXOC4, EXT1, EYA3, F2R, F2RL1, F2RL3, FADS6, FAIM2, FAM107B, FAM110B, FAM120B, FAM124A, FAM131A, FAM135B, FAM181B, FAM193A, FAM20C, FAM216B, FAM234B, FAM50B, FAM53A, FAM53B, FAM78B, FAM81B, FANCA, FARP1, FASLG, FAT1, FAT3, FBN2, FBRS, FBRSL1, FBXL3, FBXL4, FBXL7, FBXO39, FCER1G, FCGR3B, FCHSD2, FCRL2, FCRL4, FCRL5, FCRLA, FERMT1, FEZ1, FGD2, FGD5, FGD6, FGF11, FGF17, FGF18, FGF2, FGF22, FGFBP1, FHAD1, FHDC1, FHIP1A, FIGN, FIGNL2, FILIP1, FLOT1, FLT1, FLT3, FMN1, FMN2, FMNL2, FOLR3, FOXE3, FOXG1, FOXH1, FOXK1, FOXP1, FPR2, FRK, FRMD1, FRMD4A, FRYL, FSCN3, FSIP1, FSTL4, FUBP1, FUCA2, FXYD4, FYN, FZD2, FZD4, G0S2, G6PC1, GABBR2, GAK, GAL3ST1, GAL3ST2, GALM, GALNS, GALNT13, GALNT14, GALNT15, GALNT17, GALNT18, GALNT2, GALNT8, GALNTL6, GAPDH, GARIN5B, GBGT1, GC, GCFC2, GDA, GDF10, GDF2, GDF3, GFRA3, GGT7, GGTA1, GHR, GINS4, GIPC3, GJA5, GJB3, GJB5, GK2, GLB1L2, GLDN, GLI2, GLI3, GLIS1, GLP1R, GLRX2, GLT1D1, GMDS, GMFB, GMFG, GMIP, GMPR, GNA12, GNB1, GNB4, GNG12, GNG2, GNG7, GNPTG, GOLGA3, GPC5, GPC6, GPI, GPIHBP1, GPR139, GPR158, GPR20, GPR26, GPR37L1, GPR39, GPR4, GPR45, GPR55, GPR61, GPRC5B, GPRC5D, GPRIN2, GPSM2, GPX3, GPX6, GRAMD2A, GRAMD4, GREB1, GRID1, GRID2, GRID2IP, GRIK3, GRIK4, GRIN2B, GRIN3B, GRIP2, GRK7, GRM4, GRXCR1, GSAP, GSKIP, GSS, GSTO2, GUCA2B, GYG1, GYS2, GZMB, H1-8, H2BC5, HABP2, HACE1, HADHB, HAL, HAPLN4, HBP1, HCN1, HCRT, HCRTR1, HDAC3, HDAC4, HDGFL1, HECTD1, HECW1, HECW2, HEG1, HEPACAM, HEPHL1, HEXD, HID1, HIP1R, HKDC1, HLA-DPA1, HLA-DQB2, HMGB1, HMOX1, HMSD, HMX2, HNRNPA0, HNRNPL, HOXA11, HOXB7, HOXB9, HOXD8, HOXD9, HPCAL1, HPD, HPGDS, HPS3, HPS4, HRCT1, HRH1, HRH3, HS3ST5, HSD17B2, HSD17B3, HSD17B8, HSPA12B, HSPA1L, HSPB2, HSPB6, HSPB7, HSPE1, HSPG2, HTR1E, HTR3E, HUNK, HYLS1, IER5, IFFO2, IFITM1, IFNA8, IGDCC3, IGF1R, IGFBP5, IGFBP7, IGFBPL1, IGFN1, IGSF21, IGSF9B, IKBKE, IL10RB, IL12B, IL16, IL17RD, IL18, IL19, IL1A, IL1B, IL27, IL3, IL31RA, IL34, IL36G, IL38, IL6, IL9, INHBC, INPP5A, INPP5E, INPP5F, INTS5, INTU, IPMK, IRAK2, IRF2, IRGC, IRS2, ISG20L2, ISL2, ITGA1, ITGA11, ITGA5, ITGA7, ITGB6, ITIH2, ITIH3, ITPKA, ITPKB, IVL, IVNS1ABP, IWS1, IZUMO1R, JADE2, JAG1, JAK1, JAKMIP3, JARID2, JAZF1, JCAD, JUND, KALRN, KANK4, KAT6B, KCNA10, KCNA3, KCNA4, KCNA6, KCNH3, KCNH8, KCNIP1, KCNIP4, KCNJ6, KCNK15, KCNK18, KCNK3, KCNK5, KCNN1, KCNN4, KCNT1, KCTD10, KCTD2, KCTD5, KDM4B, KDM6B, KHDC1L, KIAA1217, KIAA1549L, KIAA1614, KIAA1755, KIAA2013, KICS2, KIF1A, KIF21A, KIF22, KIF26A, KIF26B, KIF3B, KIF3C, KIFC1, KIRREL1, KIRREL3, KL, KLF1, KLF10, KLF16, KLF17, KLF3, KLF4, KLF5, KLF7, KLHDC8A, KLHL29, KLHL30, KLHL33, KLHL38, KLHL40, KLKB1, KMT2C, KNDC1, KRCC1, KRT1, KRT3, KRT4, KRT40, KRT5, KRT6A, KRT7, KRT71, KRT75, KRT78, KRT82, KRT85, KRTAP1-5, KRTAP17-1, KRTAP24-1, KRTAP5-9, KRTDAP, KSR1, KSR2, KY, LALBA, LAMA5, LAMB4, LAMC1, LAMP1, LAPTM5, LARP1, LARP6, LASP1, LATS2, LBH, LBP, LCE1C, LCE1F, LCK, LCN2, LCP1, LCT, LDLRAD1, LDLRAD3, LEFTY1, LEFTY2, LEP, LETM1, LETM2, LGI1, LGI2, LGI3, LGR5, LHCGR, LHFPL2, LHFPL3, LHFPL6, LIF, LILRB1, LIMD1, LIMS1, LINGO3, LIPH, LMAN1L, LMF1, LMO7, LMTK1, LMTK3, LMX1A, LMX1B, LNX1, LONP1, LONRF1, LOXL3, LPCAT1, LPCAT4, LPIN1, LPL, LRFN2, LRIG1, LRIT1, LRMDA, LRP1, LRP2, LRP4, LRP5, LRRC3B, LRRC43, LRRC4C, LRRC55, LRRC74A, LRRK1, LRRN1, LRRTM4, LSAMP, LSP1, LTBP1, LTBP2, LY6G6C, LY9, LYPLAL1, LYST, LYZL2, LYZL4, LZTS1, M1AP, MACF1, MACROD1, MACROD2, MAGEL2, MAGI2, MAML2, MAML3, MAN1C1, MAP10, MAP2K1, MAP2K3, MAP3K14, MAP3K5, MAP3K6, MAP4K2, MAP7, MAPRE3, MAS1L, MAST2, MAST3, MAT1A, MATN3, MB21D2, MBD6, MBL2, MCM3, MCM6, MCPH1, MCTP1, MDGA2, MEAK7, MECOM, MED11, MED12L, MED13L, MED20, MEGF11, MEGF6, MEPE, MESP2, MEST, METTL8, MGAT3, MGAT5, MICALL2, MICOS10, MICU3, MIEF1, MINDY4, MIP, MMP15, MMP24, MMP28, MMP9, MNDA, MOB1A, MOB3B, MOGAT2, MORN1, MORN3, MPO, MPP2, MPPE1, MPPED2, MRGPRD, MRPL58, MRPS15, MRPS35, MS4A10, MS4A8, MSANTD1, MSANTD2, MSANTD3, MSC, MSGN1, MSRB1, MST1R, MTA1, MTARC1, MTARC2, MTCL2, MTG1, MTMR7, MTNR1A, MTNR1B, MUC2, MUC21, MUC6, MUCL3, MXD4, MYBPHL, MYEOV, MYH10, MYH16, MYH6, MYH7, MYL3, MYL7, MYLK2, MYMK, MYO10, MYO15A, MYO16, MYO18B, MYO1E, MYO1G, MYO5C, MYO7B, MYOM2, MYRIP, MYT1L, N4BP1, NAA11, NAALADL1, NAALADL2, NABP2, NACC2, NALF1, NAPG, NAV1, NAV2, NBEA, NCAPG2, NCAPH, NCLN, NDST1, NDUFB10, NDUFS6, NECAB2, NEDD9, NEGR1, NEK8, NEURL1B, NEURL3, NEXN, NFATC2IP, NFE2L1, NFE2L3, NFIX, NGB, NGEF, NGF, NHLH1, NHSL1, NID1, NINJ1, NKAIN2, NKAIN3, NKD1, NKD2, NLGN1, NLRC5, NLRP10, NME8, NMNAT2, NMT1, NMT2, NMUR1, NOC2L, NOCT, NOD2, NOLC1, NOM1, NOP14, NOP16, NOTCH1, NOTCH3, NOTCH4, NPAS2, NPFF, NPFFR1, NPM2, NPR1, NPR3, NPS, NPSR1, NPW, NPY1R, NR1D1, NR1H4, NRG1, NRP1, NRXN3, NSMCE1, NSMCE2, NT5DC1, NT5E, NTF3, NTN1, NUAK1, NUGGC, NUMA1, NUMBL, NUP210, NWD1, NXN, NXPE2, NXPH4, NYNRIN, OBSL1, OC90, OCA2, OCSTAMP, ODAD1, ODAD4, ODC1, ODF1, OGFRL1, OLFML1, OLFML2A, OLIG1, OLR1, ONECUT2, OPCML, OPN3, OR10AG1, OR10C1, OR10G2, OR10J1, OR10S1, OR10Z1, OR11A1, OR11L1, OR13J1, OR1E2, OR1G1, OR2B11, OR2C3, OR2H1, OR2S2, OR2T34, OR2T4, OR2T6, OR4D11, OR51A7, OR51B2, OR51D1, OR51F2, OR51G1, OR51L1, OR51S1, OR56A5, OR56B4, OR6B2, OR6B3, OR6C4, OR6F1, OR6X1, OR7A5, OR7C1, OR8D2, OR8J3, OR9A4, OR9Q1, OSBPL10, OSBPL6, OSMR, OTOF, OTOL1, OTUD1, OVGP1, P2RX1, PACSIN1, PACSIN3, PADI1, PADI2, PADI3, PADI4, PANK4, PANX3, PAQR5, PARD3, PARP10, PARP16, PARP4, PARVA, PATE4, PAX4, PAX5, PBX1, PBX4, PCDH1, PCDH17, PCDH20, PCED1B, PCGF3, PCK1, PCNX2, PCOLCE, PCSK5, PDCD1, PDCD1LG2, PDCD2L, PDE11A, PDE4DIP, PDE6A, PDE7B, PDGFRA, PDGFRB, PDXK, PDZD2, PDZRN3, PEAK3, PEBP4, PEX14, PEX5L, PEX6, PGAM1, PGAP4, PGBD5, PGBDF, PGCKA1, PGD, PGGT1B, PGLYRP1, PGS1, PHACTR1, PHF13, PHLPP1, PI15, PI4KB, PIEZO1, PIF1, PIGK, PIGR, PIGV, PIK3C2G, PIK3CA, PIK3CD, PIK3R1, PIK3R6, PIM1, PIM3, PIP4K2A, PIRT, PITPNA, PITPNM2, PITRM1, PKD1L2, PKHD1, PKNOX2, PLA1A, PLA2G2D, PLA2G2F, PLA2G4A, PLA2G4D, PLA2G4E, PLCG2, PLCH1, PLCH2, PLD4, PLEKHA6, PLEKHA7, PLEKHG1, PLEKHG4B, PLEKHG7, PLEKHH2, PLEKHM2, PLEKHM3, PLEKHS1, PLET1, PLOD3, PLXDC2, PLXNA1, PLXNA2, PMP22, PNOC, PNPLA2, POFUT3, POLD1, POLN, POLR3A, POLR3GL, POLRMT, POM121, POM121C, POM121L12, POM121L2, POMT2, POU2AF2, POU6F1, PPARGC1B, PPFIA4, PPFIBP2, PPIF, PPM1F, PPM1L, PPP1R11, PPP1R14C, PPP1R3G, PPP2R2A, PPP2R3A, PPP6R1, PPTC7, PRDM11, PRDM2, PRDM7, PRELID3B, PREP, PRICKLE1, PRICKLE2, PRIMA1, PRKCA, PRKCE, PRKCH, PRKD1, PRMT2IP, PRMT8, PRODH, PROK1, PRPH, PRPSAP2, PRR15L, PRR5L, PRSS23, PRSS55, PRTFDC1, PRTN3, PSCA, PSD2, PSMA7, PSMD14, PSORS1C1, PSTPIP1, PTCHD4, PTEN, PTH1R, PTK6, PTP4A1, PTPN14, PTPN6, PTPRE, PTPRG, PTTG1, PXDN, PYCR3, PYGB, PYROXD2, QTGAL, QTRT1, R3HDML, RAB11FIP4, RAB17, RAB26, RAB27A, RAB27B, RAB38, RAB3B, RAB40B, RAB43, RAB5B, RAB6B, RAB7A, RABEP2, RAC2, RAD21, RAD51B, RAD52, RAET1E, RAET1G, RAI1, RAMP1, RANBP17, RAPGEF1, RAPGEF4, RAPGEF5, RARA, RARG, RASA3, RASAL1, RASGEF1B, RASGEF1C, RASGRP3, RASSF9, RAVER1, RAVER2, RBFOX3, RBM20, RBM33, RBMS2, RBP1, RBP3, RCAN2, RCAN3, RCBTB1, RCBTB2, RCOR1, RCSD1, RCVRN, RDH12, REC114, REG1B, RFTN1, RFXAP, RGL1, RGMA, RGS16, RGS17, RGS2, RGS20, RGS6, RHBDF1, RHBDL3, RHO, RHOT2, RHOU, RHPN1, RIIAD1, RILPL2, RIMBP2, RIN3, RIPK1, RIPK4, RIPPLY3, RIT1, RNASE10, RNASE13, RNASE7, RNASEH1, RNF126, RNF130, RNF145, RNF217, RNF220, RNF222, RNF4, ROBO2, ROBO4, ROPN1, ROR2, RORA, RP1, RP1L1, RPL23, RPL27A, RPL39L, RPL3L, RPP21, RPS13, RPS18, RPS23, RPS3, RPS5, RPS6KA2, RPS7, RRM2B, RRP36, RSPH6A, RSPH9, RTKN2, RTN4RL2, RTP1, RTP2, RUFY4, RUNX1, RUNX1T1, RUNX3, RUVBL1, RWDD2B, RXFP1, RXRA, RYR2, RYR3, S100A16, S100A5, S100A6, S100A8, S100A9, SAC3D1, SACK1C, SACK1E, SAMD14, SAMD3, SAPCD1, SASH1, SATB1, SBNO2, SCAF1, SCAMP1, SCARA5, SCARB2, SCGB1A1, SCGB1D2, SCGB3A2, SCHIP1, SCMH1, SCN10A, SCN11A, SCN4A, SCN8A, SCN9A, SCNN1G, SCOC, SCP2D1, SCTR, SCUBE1, SCUBE3, SDC3, SDC4, SDE2, SDHAF4, SDK1, SDK2, SEC11C, SEC14L3, SEC61A1, SECISBP2, SELENOV, SEMA3F, SEMA4A, SEMA4B, SEMA5B, SEMA6A, SERGEF, SERINC5, SERP2, SERPINA3, SERPINA6, SERPINB1, SERPINB11, SERPINB12, SERPINB6, SERPINE3, SERPINF1, SERPING1, SERTAD2, SERTM1, SESN1, SESN2, SF3A3, SF3B3, SFMBT2, SFN, SFRP2, SFRP5, SFT2D2, SFTPC, SFXN5, SGCZ, SGIP1, SGMS1, SH2B2, SH2B3, SH3BP4, SH3PXD2A, SH3PXD2B, SH3RF1, SH3RF3, SH3TC1, SH3TC2, SHANK2, SHANK3, SHC2, SHC4, SHCBP1, SHISA9, SHISAL1, SHLD1, SHQ1, SHROOM3, SIAH2, SIGLEC15, SIK3, SIPA1L2, SKI, SKIDA1, SLC11A1, SLC11A2, SLC12A7, SLC12A8, SLC16A1, SLC16A14, SLC16A5, SLC16A9, SLC17A4, SLC1A2, SLC1A7, SLC22A11, SLC22A2, SLC22A5, SLC22A8, SLC22A9, SLC24A2, SLC24A5, SLC25A12, SLC25A18, SLC25A35, SLC25A41, SLC27A4, SLC29A3, SLC2A1, SLC2A7, SLC30A3, SLC34A3, SLC35B1, SLC35D4, SLC35E4, SLC38A10, SLC38A12, SLC41A1, SLC43A1, SLC43A2, SLC44A4, SLC45A1, SLC45A3, SLC47A1, SLC49A4, SLC4A5, SLC5A11, SLC60A1, SLC68A1, SLC6A1, SLC6A12, SLC6A16, SLC6A17, SLC6A2, SLC6A3, SLC6A7, SLC7A10, SLC7A14, SLC7A4, SLC9A1, SLC9A8, SLFN12L, SLIT1, SLIT2, SLIT3, SLPI, SLX4, SMAD3, SMC5, SMCO2, SMCP, SMIM14, SMO, SMPD3, SMURF2, SNAPC1, SNAPC5, SNCAIP, SND1, SNED1, SNPH, SNRPA, SNTG2, SNX24, SNX29, SNX8, SOBP, SOCS6, SOD3, SOFU1, SORCS2, SORCS3, SORL1, SORT1, SOS2, SOST, SOX13, SOX5, SOX8, SP6, SPA17, SPACA3, SPAG16, SPAG17, SPARC, SPATA18, SPATA2L, SPATA3, SPATS1, SPDEF, SPEG, SPEN, SPG7, SPHK2, SPIN1, SPMIP2, SPMIP5, SPNS2, SPOCD1, SPOCK1, SPRED2, SPRR4, SPTBN2, SPZ1, SQOR, SRCIN1, SRD5A2, SRD5A3, SRF, SRM, SRMS, SRPK2, SRRM3, SRSF7, SSR3, SSUH2, ST14, ST18, ST3GAL6, ST8SIA2, STAB1, STAB2, STAC2, STAP1, STAT5A, STC2, STIM1, STING1, STK10, STK32B, STK32C, STK39, STK40, STN1, STON1-GTF2A1L, STOX2, STRA8, STUM, STX18, STX8, SUCLA2, SUCNR1, SUFU, SUGCT, SUGP2, SULT1C4, SUSD6, SWAP70, SYCE3, SYN3, SYNGAP1, SYNGR3, SYNJ2, SYPL2, SYT11, SYT13, SYT17, SYT7, SYT8, SYTL3, TAB2, TAC3, TACC1, TAF1D, TAFA2, TAFA5, TAL1, TAP1, TAS2R38, TBATA, TBC1D1, TBC1D16, TBC1D19, TBC1D20, TBC1D24, TBC1D26, TBC1D4, TBC1D8, TBC1D9, TBPL1, TBX21, TBX4, TBXT, TC2N, TCEA3, TCERG1L, TCF23, TCF7L1, TEAD1, TEAD3, TECPR2, TEKT4, TEKTL1, TENM2, TENM4, TENT4A, TENT5A, TERF2, TERF2IP, TEX15, TEX2, TEX26, TEX29, TF, TFCP2L1, TFF3, TGM3, THBS2, THBS3, THOP1, THSD7A, THY1, TIAM1, TICRR, TIFAB, TIGD2, TIMM10, TIMP2, TINAGL1, TIPE3, TJP3, TLCD2, TLE1, TLL2, TLN2, TM4SF1, TM4SF18, TM4SF19, TM4SF4, TM4SF5, TM9SF3, TM9SF4, TMC2, TMC3, TMCO4, TMEM114, TMEM120B, TMEM132B, TMEM132C, TMEM132D, TMEM132E, TMEM140, TMEM143, TMEM150C, TMEM156, TMEM161A, TMEM167B, TMEM198, TMEM216, TMEM220, TMEM232, TMEM242, TMEM244, TMEM266, TMEM37, TMEM40, TMEM45A, TMEM63A, TMEM63C, TMEM86A, TMEM9, TMIE, TMPRSS9, TMTC1, TNC, TNF, TNFAIP2, TNFAIP8, TNFRSF19, TNFRSF21, TNFRSF9, TNFSF4, TNIP1, TNK1, TNKS2, TNN, TNNI1, TNP1, TNR, TNRC18, TNS1, TNS3, TNXB, TOGARAM2, TOMM20, TONSL, TOP1MT, TOPAZ1, TP73, TPH2, TPPP2, TPST1, TRAF1, TRAF3IP3, TRAM1, TRARG1, TREH, TREML1, TREML2, TRHR, TRIM15, TRIM26, TRIM27, TRIM29, TRIM40, TRIM42, TRIM50, TRIM58, TRIM65, TRIO, TRMU, TRNP1, TRNT1, TRPC3, TRPM1, TRPM3, TRPM5, TRPM7, TRPS1, TRPV2, TRRAP, TSBP1, TSGA13, TSKU, TSNARE1, TSPAN1, TSPAN11, TSPAN12, TSPAN18, TSPYL4, TTBK1, TTC19, TTC28, TTC38, TTC7A, TTC7B, TTLL2, TTLL3, TTLL5, TTLL8, TTR, TTYH3, TUB, TUBB, TUBB2B, TULP1, TVP23A, TXLNA, TXNIP, TXNRD3, TYRP1, UBASH3B, UBD, UBE2O, UBE2U, UBL3, UBL4B, UBR4, UBTD1, UBXN10, UBXN4, UCHL1, UCP2, UGT8, ULBP2, ULK4, UNC5A, UNC5C, UNC5D, UNK, UNKL, UQCRB, USE1, USP36, USP43, USP7, UST, UTP4, UTRN, UVSSA, UXS1, VAC14, VAMP5, VAMP8, VANGL2, VARS1, VASH1, VAT1L, VAV3, VGLL4, VIPR2, VIT, VMP1, VOPP1, VPS33A, VPS52, VSIG2, VSNL1, VSTM1, VSTM2A, VSTM4, VTCN1, VTI1A, VWA3B, VWC2, VWF, WDFY4, WDPCP, WDR19, WDR24, WDR37, WDR49, WDR5, WDR70, WFDC12, WIPF1, WIPF2, WIPF3, WNT10B, WNT11, WNT16, WNT2B, WNT4, WNT5A, WNT7A, WNT9A, WSCD1, WWC2, XDH, XIRP1, XKR6, XKR7, XRCC5, XXYLT1, XYLT1, YEATS2, YOD1, YPEL2, YWHAG, YY1, ZBED4, ZBTB17, ZBTB38, ZBTB46, ZBTB7A, ZBTB7B, ZC3H12A, ZC3H12D, ZC3H3, ZC3H4, ZC3HAV1L, ZCCHC14, ZCCHC24, ZCCHC4, ZDHHC18, ZDHHC5, ZFAND3, ZFHX4, ZFP36L1, ZFP41, ZFPM1, ZFPM2, ZG16B, ZHX2, ZMIZ1, ZNF124, ZNF148, ZNF212, ZNF215, ZNF217, ZNF229, ZNF311, ZNF34, ZNF358, ZNF362, ZNF366, ZNF385B, ZNF410, ZNF423, ZNF469, ZNF471, ZNF488, ZNF512, ZNF526, ZNF574, ZNF598, ZNF608, ZNF609, ZNF625, ZNF648, ZNF710, ZNF787, ZNF827, ZNF853, ZNRF1, ZSWIM4, ZSWIM6

Column: 41380_2024_2749_MOESM2_ESM.xlsx-Table_S31-Unnamed_3
Genes (29): ADCK5, ADGRB1, AHRR, AMZ2, ASB18, AXIN2, C14orf180, CPLX2, DOC2B, FOXK2, GFI1, GLP2R, HID1, KIF13B, LRP1, MND1, NDFIP1, NFATC1, PTPRN2, SERPINB9, SIPA1, SLC6A11, SOCS3, SUSD4, TRABD2A, UNC5C, ZFPM1, ZMIZ1, ZNF516

Column: 41380_2024_2749_MOESM2_ESM.xlsx-Table_S32-Unnamed_26
Genes (30): ADCK5, AHRR, ASB18, ATP8B4, C14orf180, CEP70, CRMP1, CYP26B1, CYP4V2, DAAM2, DPYSL4, FAM228A, FOXK2, GALNT9, GAREM2, HLA-DMA, HOXA4, HSD17B4, IFITM1, IRF6, LEP, MYCN, NOTCH4, S100P, SLC6A11, SOCS3, TMEM266, TRABD, TRABD2A, ZNF862
